Gene lists read by software from the paper's tables and supplementary files (Rummagene). Names were converted to human gene symbols, whatever the organism studied; row order is not kept.

Genes (13): CCL11, CCL2, CCL4, CXCL10, CXCL12, CXCL8, IL10, IL15, IL18, IL2, IL5, IL9, VEGFA
Column: 11_2026_2387_MOESM1_ESM.docx-1-Unnamed_3

Paper: PMC13676534
